Paper: PMC13540903
Gene lists read by software from the paper's tables and supplementary files (Rummagene). Names were converted to human gene symbols, whatever the organism studied; row order is not kept.

Column: v1.xml-Table_1-Gene
Genes (8): ARPC2, CALM2, RNASEK, RAC2, PSMB4, RPS10, ATP5F1E, ATP5MG
